Gene lists read by software from the paper's tables and supplementary files (Rummagene). Names were converted to human gene symbols, whatever the organism studied; row order is not kept.

Genes (12): ADAM19 ADORA1 APOC3 CASQ1 CCL4 FADD FADS1 FADS2 MAPK1 RBP4 TOP2B TTR
Column: 12263_2017_Article_552.nxml--Gene_symbol
Caption: validation and were subjected to the same conditions as those involved in NGS analysis: 1**2**  Real-time PCR primerTTRAPOC3RBP4ADAM19FADS1FADS2ADORA1CASQ1MAPK1FADDCCL4TOP2B

Genes (512): A1BG A2M AAMDC ABCB6 ACE2 ACSM3 ACSM4 ACSS1 ACTG2 ACTR5 ADAM19 ADAMTS16 ADAMTS4 ADAMTS5 ADCY5 ADGRG2 ADGRG5 ADORA1 ADPGK AGMAT AGO3 AGXT AGXT2 AHSG AKR1C1 ALB ALDOB AMBP AMDHD1 ANGPT2 ANGPTL1 ANKRD1 ANKRD37 ANKZF1 APOA2 APOA4 APOA5 APOC3 APOE AQP4 ARG2 ARHGAP24 ARHGAP26 ARHGEF37 ARL5B ARMC7 ASB5 ASNS ATAT1 ATF3 ATP5MK ATXN7 ATXN7L1 AZGP1 AZIN2 B3GNT5 BCAR3 BCL6B BFAR BHLHE40 BHMT BIN3 BLNK BMAL1 BMP2K BRME1 BTF3L4 BTG2 C11orf52 C1orf159 C1orf53 C22orf39 C4BPA C5 C7 C8G C9 C9orf153 CA2 CAMK2A CAPN11 CASZ1 CBARP CCDC136 CCDC89 CCL16 CCL19 CCL2 CCL21 CCL4 CCL5 CD5L CD83 CDC42BPG CDC50B CDH24 CEACAM16 CELF2 CEP192 CFAP70 CFB CHAC1 CHGB CHRNG CHST1 CHST2 CHTF18 CIDEA CKAP2 CLCA2 COL13A1 COL1A1 COX18 CP CPB2 CPNE8 CPT2 CRY2 CSPP1 CSRNP1 CTC1 CTF1 CTU1 CYP26B1 CYP2D6 CYP2E1 CYP2R1 CYP4B1 CYP4V2 CYTH4 DCLK3 DCLRE1B DCTD DENND1B DEPDC5 DISC1 DNAJA1 DNAJB1 DNAJC12 DOCK8 DOK2 DRC8 DRP2 EDA EEIG1 EFNB2 EIF2AK3 ENPP4 EPHA3 ETV2 EZH2 F2 F5 FAAH FADD FADS1 FAM111B FAM149A FAM162B FAM167B FAM78A FANCB FASN FAXDC2 FBN2 FBP1 FBXO22 FCN2 FEM1B FGF12 FGL1 FJX1 FLVCR1 FMNL2 FMO2 FMO3 FRA10AC1 FREM2 FRS2 FRY FXYD5 GADL1 GALNT18 GANC GATAD2B GBP2 GBP4 GBP6 GC GDAP1 GDF11 GFOD1 GFPT2 GJB1 GLIPR1 GLYCTK GMFG GNB3 GPATCH2 GPM6B GPX2 GPX3 GPX8 GSR GSTM3 GYS2 H2AC14 H2AX HAPLN3 HBEGF HCAR1 HDAC9 HFM1 HGFAC HMBOX1 HMGCS2 HOMER1 HOXB2 HOXD1 HP HPCA HPD HPN HPX HRG HSD17B13 HSD17B6 HSPA2 HSPB8 HSPH1 HYCC1 IFT43 IGFBP4 IGSF1 INTS2 INTU IQCB1 ITGA11 ITGA2B ITIH1 ITIH3 JPH3 KCNC1 KCNH2 KDM5A KIAA0040 KIAA1614 KLF5 KLHL3 KLHL42 KMO KRT18 KRT8 LAYN LBP LCLAT1 LDLRAD3 LGALS12 LMBRD2 LMOD2 LONRF3 LPAR1 LPXN LRG1 LRP4 LRRC1 LSAMP LSM6 LTBP2 LXN LY96 MAP3K1 MAP3K8 MAPK1 MARCHF3 MAT1A MED13 MFSD2A MGAT3 MGMT MICAL1 MKRN2OS MOCS1 MOGAT1 MPP7 MRPL22 MRPL33 MRPL51 MRPL54 MSC MSI2 MT1A MT2A MUSK MYH3 MYO1D MYOD1 NAAA NABP1 NAGPA NALF2 NAP1L3 NCKIPSD NDRG1 NDUFAF7 NEIL2 NFIL3 NME1 NOCT NPM3 NR3C2 NRCAM NREP NRIP3 NUDT13 NUDT18 NUDT4 OAS1 OCA2 OVGP1 P2RX4 PAQR4 PBX3 PC PCBD1 PCK1 PCK2 PCSK1N PDE1C PDE4A PDE5A PDF PENK PER1 PEX11G PFKFB3 PHLDA2 PHOSPHO1 PIGH PIGS PITPNC1 PKP2 PLA2R1 PLD4 PLG PLIN1 PLTP PNPO POMP POU2F1 PPARG PPFIA3 PPP1R14C PPP1R15A PPP1R1B PPP2R2D PRG4 PROC PROSER2 PRR5L PSAT1 PTGR1 PTK2 PTK2B PTPMT1 PTX3 PUSL1 PVR PVRIG RAB13 RACGAP1 RASGEF1A RASSF5 RBMS2 RBP1 RBP4 RBP7 RCAN1 RCAN2 RCOR2 RDH11 RDH16 REXO2 RFLNA RFTN2 RGS1 RGS14 RHNO1 RHPN2 RND2 RNF144A RNF170 RNF208 RNF6 RPL18 RXRG S1PR3 SAA1 SAMTOR SARM1 SATB1 SBK2 SCD SDR16C5 SEPTIN11 SEPTIN3 SERINC4 SERP1 SERPINA1 SERPINC1 SFRP2 SFRP5 SHISA2 SHLD2 SKA3 SLC16A12 SLC20A2 SLC35G2 SLC41A3 SLC4A1 SLC66A3 SLC9A8 SLCO5A1 SMAD5 SMAD9 SMIM15 SMYD3 SNPH SNX25 SORL1 SOX9 SPAG1 SPON1 SPP1 SPRY3 SRFBP1 SRPK2 SSX2IP STC2 STRADA SULT2A1 SUSD1 SYBU SYCP2 SYT12 SZRD1 TDG TECPR1 TECRL TENM4 TEP1 TF TFRC TGFB2 TIAM2 TLL2 TMCC2 TMEM100 TMEM139 TMEM165 TMEM167A TMEM204 TMEM216 TMEM234 TNFRSF12A TNIK TNNI3 TNNT2 TNS2 TNS3 TOR4A TP53I11 TPT1 TRAFD1 TRARG1 TSC22D1 TSKU TSPAN5 TTC36 TTC39A TTC7A TTLL4 TTR UBE2C UGCG UROC1 USH1C VAMP1 VASH2 VIPR1 WNT2B XIRP1 XPO1 YEATS2 YPEL4 ZBED11 ZBTB16 ZFHX4 ZIC1 ZNF316 ZNF385A ZNF385C ZNF565 ZNF584 ZNF608 ZNF618 ZNF70 ZNHIT3 ZNRF3 ZSCAN4 ZSWIM9 ZZEF1
Column: 12263_2017_552_MOESM2_ESM.xlsx-Gene_list-Feature_ID

Genes (490): A1BG A2M AAMDC ABCB6 ACE2 ACSM3 ACSM4 ACSS1 ACTG2 ACTR5 ADAM19 ADAMTS16 ADAMTS4 ADAMTS5 ADCY5 ADGRG2 ADGRG5 ADORA1 ADPGK AGMAT AGXT AGXT2 AHSG AKR1C1 ALB ALDOB AMBP AMDHD1 ANGPT2 ANGPTL1 ANKRD1 ANKRD37 ANKZF1 APOA2 APOA4 APOA5 APOC3 APOE AQP4 ARG2 ARHGAP24 ARHGAP26 ARHGEF37 ARL5B ARMC7 ASB5 ASNS ATAT1 ATF3 ATP5MK ATXN7L1 AZGP1 AZIN2 B3GNT5 BCAR3 BCL6B BFAR BHLHE40 BHMT BIN3 BLNK BMP2K BRME1 BTF3L4 BTG2 C11orf52 C1orf159 C22orf39 C4BPA C5 C7 C8G C9 CA2 CAMK2A CAPN11 CASZ1 CCDC136 CCDC89 CCL16 CCL19 CCL2 CCL21 CCL4 CCL5 CD5L CD83 CDC42BPG CDC50B CDH24 CEACAM16 CELF2 CEP192 CFAP70 CHAC1 CHGB CHRNG CHST1 CHST2 CHTF18 CIDEA CKAP2 CLCA2 COL13A1 COL1A1 COX18 CP CPB2 CPNE8 CPT2 CRY2 CSPP1 CSRNP1 CTC1 CTF1 CTU1 CYP26B1 CYP2D6 CYP2E1 CYP2R1 CYP4B1 CYP4V2 CYTH4 DCLK3 DCLRE1B DCTD DENND1B DEPDC5 DISC1 DNAJA1 DNAJB1 DOCK8 DOK2 DRC8 DRP2 EDA EEIG1 EFNB2 EIF2AK3 ENPP4 EPHA3 ETV2 EZH2 F2 F5 FAAH FADD FADS1 FAM111B FAM162B FANCB FASN FAXDC2 FBN2 FBP1 FBXO22 FCN2 FEM1B FGF12 FGL1 FJX1 FLVCR1 FMNL2 FMO2 FMO3 FRA10AC1 FREM2 FRS2 FRY FXYD5 GADL1 GALNT18 GANC GATAD2B GBP2 GBP4 GBP6 GC GDAP1 GFOD1 GFPT2 GJB1 GLIPR1 GLYCTK GMFG GNB3 GPATCH2 GPM6B GPX2 GPX3 GPX8 GSR GSTM3 GYS2 H2AC14 H2AX HAPLN3 HBEGF HDAC9 HFM1 HGFAC HMBOX1 HMGCS2 HOMER1 HOXB2 HOXD1 HP HPCA HPD HPN HPX HRG HSD17B13 HSD17B6 HSPA2 HSPB8 HSPH1 HYCC1 IFT43 IGFBP4 IGSF1 INTS2 INTU IQCB1 ITGA11 ITGA2B ITIH1 ITIH3 JPH3 KCNC1 KCNH2 KDM5A KIAA0040 KLF5 KLHL3 KLHL42 KMO KRT18 KRT8 LAYN LBP LCLAT1 LDLRAD3 LGALS12 LMBRD2 LMOD2 LONRF3 LPAR1 LPXN LRG1 LRP4 LRRC1 LSAMP LSM6 LTBP2 LXN LY96 MAP3K1 MAP3K8 MAPK1 MARCHF3 MAT1A MED13 MFSD2A MGAT3 MGMT MICAL1 MOCS1 MOGAT1 MPP7 MRPL22 MRPL33 MRPL51 MRPL54 MSC MSI2 MT1A MT2A MUSK MYH3 MYO1D MYOD1 NAAA NABP1 NAGPA NALF2 NAP1L3 NCKIPSD NDRG1 NDUFAF7 NEIL2 NFIL3 NME1 NOCT NPM3 NR3C2 NRCAM NREP NRIP3 NUDT13 NUDT18 NUDT4 OAS1 OCA2 OVGP1 P2RX4 PAQR4 PBX3 PC PCBD1 PCK1 PCK2 PCSK1N PDE1C PDE4A PDE5A PDF PENK PER1 PEX11G PFKFB3 PHLDA2 PHOSPHO1 PIGH PIGS PITPNC1 PKP2 PLA2R1 PLD4 PLG PLIN1 PLTP PNPO POMP POU2F1 PPARG PPFIA3 PPP1R14C PPP1R15A PPP1R1B PPP2R2D PRG4 PROC PRR5L PSAT1 PTGR1 PTK2 PTK2B PTPMT1 PTX3 PUSL1 PVR PVRIG RAB13 RACGAP1 RASGEF1A RASSF5 RBMS2 RBP1 RBP4 RBP7 RCAN1 RCAN2 RCOR2 RDH11 RDH16 REXO2 RFLNA RFTN2 RGS1 RGS14 RHNO1 RHPN2 RND2 RNF144A RNF170 RNF208 RNF6 RPL18 RXRG S1PR3 SAA1 SAMTOR SARM1 SATB1 SBK2 SCD SDR16C5 SEPTIN11 SEPTIN3 SERINC4 SERP1 SERPINA1 SERPINC1 SFRP2 SFRP5 SHISA2 SKA3 SLC16A12 SLC20A2 SLC35G2 SLC41A3 SLC4A1 SLC66A3 SLC9A8 SLCO5A1 SMAD5 SMAD9 SMIM15 SMYD3 SNPH SNX25 SORL1 SOX9 SPAG1 SPON1 SPP1 SPRY3 SRFBP1 SRPK2 SSX2IP STC2 STRADA SULT2A1 SUSD1 SYBU SYCP2 SYT12 TDG TECPR1 TECRL TENM4 TEP1 TF TFRC TGFB2 TIAM2 TLL2 TMCC2 TMEM100 TMEM139 TMEM165 TMEM167A TMEM204 TMEM216 TMEM234 TNFRSF12A TNIK TNNI3 TNNT2 TNS2 TNS3 TOR4A TP53I11 TRAFD1 TRARG1 TSC22D1 TSKU TSPAN5 TTC39A TTLL4 TTR UBE2C UGCG UROC1 USH1C VAMP1 VASH2 WNT2B XIRP1 XPO1 YEATS2 YPEL4 ZBED11 ZBTB16 ZFHX4 ZIC1 ZNF316 ZNF385A ZNF385C ZNF565 ZNF584 ZNF608 ZNF618 ZNF70 ZNHIT3 ZNRF3 ZSCAN4 ZSWIM9 ZZEF1
Column: 12263_2017_552_MOESM2_ESM.xlsx-Gene_list-Annotations_-_Database_symbol

Paper: PMC5282897
